Paper: PMC10178122
Source: Rummagene, which extracts columns of genes from supplementary tables. Genes are given as human symbols even where the study used another organism, and not in the table's order.

Column: ijms-24-07723.nxml--Gene
Caption: (KEGG) and Reactome for those genes whose information was not available in the KEGG (**Table 3**)  Summary of the cellular pathways in humans of each of the genes with a statistically significantly altered resultIL1BIL1RNBGLAPFOXO1APTK2
Genes (5): IL1B PTK2 IL1RN FOXO1 BGLAP
